Gene lists read by software from the paper's tables and supplementary files (Rummagene). Names were converted to human gene symbols, whatever the organism studied; row order is not kept.

Genes (6): DHRS2, DLAT, FDX1, GAPDH, GLS, KAT2A
Column: 13062_2025_721_MOESM3_ESM.docx-0-Antibody

Genes (17): ALDOC, ANK1, ARHGEF2, ARID5A, CSNK1E, DHRS2, DLAT, ERFE, FDX1, FUT1, GAPDH, GLS, KAT2A, NUDT3, THSD4, TM4SF19, ZNF692
Column: 13062_2025_721_MOESM4_ESM.docx-0-GAPDH

Paper: PMC12895997
